Paper: PMC12803988
Gene lists read by software from the paper's tables and supplementary files (Rummagene). Names were converted to human gene symbols, whatever the organism studied; row order is not kept.

Column: main.nxml-Table_2-Genes1
Genes (10): ATF6 BCL2 DDIT3 EIF2AK3 ERN1 GAPDH HMOX1 HSPA5 NFE2L2 TJP1
